Gene lists read by software from the paper's tables and supplementary files (Rummagene). Names were converted to human gene symbols, whatever the organism studied; row order is not kept.

Genes (80): ABCC1, ACO1, ACSF2, ACSL4, ACVR1B, ALOX12, ALOX12B, ALOX15, ALOX15B, ALOX5, ALOXE3, ATG13, ATG16L1, ATG3, ATG4D, ATG5, ATG7, ATP5MC3, BAP1, BECN1, BID, CDKN2A, CDO1, CHAC1, CS, CYBB, DPP4, DUOX1, DUOX2, EGFR, ELAVL1, EMC2, FLT3, G6PD, GABARAPL1, GABARAPL2, GLS2, GOT1, HMOX1, HRAS, IREB2, KEAP1, KRAS, LPCAT3, MAP1LC3A, MAPK1, MAPK14, MAPK3, MAPK8, MAPK9, MYB, NCOA4, NOX1, NOX3, NOX4, NOX5, NRAS, PEBP1, PGD, PHKG2, PIK3CA, PRKAA1, PRKAA2, RPL8, SAT1, SCP2, SLC1A5, SLC38A1, SNX4, SOCS1, TF, TFR2, TFRC, TP53, ULK1, ULK2, VDAC2, WIPI1, WIPI2, ZEB1
Column: DataSheet1.docx-0-Gene_Symbol
Caption: Click here for additional data file

Genes (78): AGPAT3, ALB, ANGPTL7, ANO6, ARRDC3, ASNS, ATF3, ATF4, ATM, ATP6V1G2, BACH1, BNIP3, CBS, CEBPG, CXCL2, DDIT3, DDIT4, DNAJB6, DUSP1, EGLN2, EIF2S1, EPAS1, FBXW7, FTH1, FTL, GDF15, GPT2, GPX2, HERPUD1, HIF1A, HILPDA, HMGB1, HSD17B11, IDH1, IFNG, IL33, IL6, JDP2, KLHL24, LONP1, LPIN1, LURAP1L, MAFG, MIOX, MT3, MTDH, NCF2, NOS2, OXSR1, PANX1, PCK2, PSAT1, PTGS2, RELA, RGS4, SELENOS, SESN2, SETD1B, SIRT1, SLC1A4, SLC3A2, SLC7A11, SLC7A5, SRXN1, TGFBR1, TLR4, TNFAIP3, TRIB3, TSC22D3, TUBE1, TXNIP, TXNRD1, UBC, VEGFA, VLDLR, YY1AP1, ZFP69B, ZNF419
Column: DataSheet1.docx-0-Gene_Symbol_1
Caption: Click here for additional data file

Genes (79): ACSL3, AIFM2, AKR1C1, AKR1C2, AKR1C3, AURKA, BMAL1, BRD4, CA9, CAPG, CAV1, CD44, CDKN1A, CHMP5, CHMP6, CISD1, CISD2, DRD4, DRD5, EIF2AK4, ENPP2, FADS2, FANCD2, FH, FTMT, GABPB1, GCH1, GCLC, GPX4, HAMP, HBA1, HELLS, HIC1, HNF4A, HSF1, HSPA5, HSPB1, ISCU, JUN, LAMP2, MAP3K5, MT1G, MTOR, MUC1, NF2, NFE2L2, NFS1, NGB, NNMT, NQO1, OTUB1, PLIN2, PLIN4, PML, PRDX1, PRDX6, PROM2, RB1, RIPK1, RRM2, SCD, SLC2A1, SLC2A12, SLC2A14, SLC2A3, SLC2A6, SLC2A8, SLC40A1, SP1, SQSTM1, SRC, STAT3, STEAP3, STMN1, TFAP2C, TMBIM4, TP63, YWHAE, ZFP36
Column: DataSheet1.docx-0-Gene_Symbol_2
Caption: Click here for additional data file

Genes (60): ACSF2, ACSL3, ANO6, ATG13, ATG16L1, ATG4D, AURKA, BACH1, CAPG, CAV1, CDO1, CISD1, DPP4, EGFR, EIF2S1, ENPP2, FADS2, FANCD2, GABARAPL2, GCH1, GOT1, GPX4, HRAS, HSD17B11, ISCU, KEAP1, LONP1, MAP1LC3A, MTDH, MUC1, NF2, NFE2L2, NFS1, NOX4, NQO1, NRAS, PANX1, PEBP1, PHKG2, PIK3CA, PML, PRKAA1, PROM2, RELA, RGS4, RRM2, SLC1A4, SLC2A1, SLC2A8, SLC38A1, SLC3A2, SP1, SRC, STEAP3, STMN1, ULK1, ULK2, VLDLR, WIPI2, YWHAE
Column: DataSheet1.docx-2-mRNA
Caption: Click here for additional data file

Paper: PMC8883032
